Paper: PMC9689429
Gene lists read by software from the paper's tables and supplementary files (Rummagene). Names were converted to human gene symbols, whatever the organism studied; row order is not kept.

Column: genes-13-01930.nxml--Gene
Caption: sequences in the 5′ UTR of human proto-oncogenes using the ENSEMBL genome browser [87] (**Table 1**)  Putative HpGQ sequences in the 5′ UTR of human proto-oncogenes predicted using the ENSEMBL genome browser with the G-scores and stability values of the hairpin structureABL2MN1RALBMYBL1SKIHRASETS1
Genes (7): ABL2 ETS1 HRAS MN1 MYBL1 RALB SKI
